Gene lists read by software from the paper's tables and supplementary files (Rummagene). Names were converted to human gene symbols, whatever the organism studied; row order is not kept.

Genes (47): ABL1, BCHE, RMDN3, ZBTB16, RAP2B, H1-0, SPEG, MTAP, MEST, IMPDH2, CD63, BHLHE40, IDH3B, GP1BA, SIT1, KCNK15, APP, SHROOM1, TGFA, TIMM17A, OPN3, CRABP2, PLAT, TTK, FOSL2, MAP3K7, ENO3, UBE2S, NDST1, EPOR, SDC2, NPM1, PAOX, NDUFA8, HNRNPA1, CCL5, ACTR3, MGAT1, BATF2, NOCT, CACNA1C, PLG, B4GALT4, PLXNB2, SLC7A1, NBN, TF
Column: 12967_2021_2889_MOESM9_ESM.xlsx-Sheet1-Unnamed_91
Caption: order to investigate the landscape of tumor metabolism, we complied a pan-cancer cohort of **9**  Additional file 9: Data 1. Gene signatures mentioned in the study for GSVA analysis

Genes (47): HSD17B14, RNF31, SDC3, CHST2, DMC1, SLC67A1, SCG3, MTCH2, RIPK2, HMOX1, PRKDC, COQ8A, TGIF2, CIDEA, NCK2, CNOT6, TNRC6B, BRCA1, CRABP1, KRT13, KIF2A, TOM1L1, COL3A1, S100A4, MTRR, NKX2-5, CTF1, NDUFS4, LRRC15, NDST2, IFNAR2, PNRC1, CDKN1A, PSME1, LDLR, CD81, ATP6V1E1, PRKAG1, B4GALT7, GLP1R, POLB, ADRA1B, PEF1, DTYMK, IDH3G, CCNA2, PRKN
Column: 12967_2021_2889_MOESM9_ESM.xlsx-Sheet1-Unnamed_92
Caption: order to investigate the landscape of tumor metabolism, we complied a pan-cancer cohort of **9**  Additional file 9: Data 1. Gene signatures mentioned in the study for GSVA analysis

Genes (47): NAALAD2, PPAT, NDUFA3, SSPN, DLGAP5, SPINT2, CKS1B, OGDH, SOD2, HDAC9, PPARA, GNB4, ANO1, SOWAHC, CLOCK, SYK, CSNK2B, ROCK1, SDC4, CYBB, ACSL6, CPA2, HK1, SDCBP, RRAGD, IMMT, TNFRSF11B, NCAPH, PPIA, CCRL2, HSPB8, GNG12, SLC2A3, RAN, MAFF, VAPA, TOP2A, BIK, PLXNB2, DIO2, FOXC1, AKAP5, PHKA2, KCNMA1, CDC27, ID2, COL15A1
Column: 12967_2021_2889_MOESM9_ESM.xlsx-Sheet1-Unnamed_93
Caption: order to investigate the landscape of tumor metabolism, we complied a pan-cancer cohort of **9**  Additional file 9: Data 1. Gene signatures mentioned in the study for GSVA analysis

Genes (47): NUB1, PSEN1, BCR, CD59, CCND1, CPNE1, EIF3J, IL36R, KCNS3, USP1, ALDH3A1, HK2, BPNT1, LCK, GAPVD1, CD69, PSAT1, EMP1, ELF3, NCAPH2, TRIM25, DLST, SYNE1, CARTPT, ARFGAP3, UGDH, FURIN, PEBP1, PRKAA2, SF3A3, KCNH2, TIMP1, RBP1, MEFV, ZFP36, ISCA1, SLC1A5, NNMT, SLC25A6, CADM2, SLC5A6, BARD1, UBE2D3, HEXIM1, STMN1, SIRT2, SCGB1A1
Column: 12967_2021_2889_MOESM9_ESM.xlsx-Sheet1-Unnamed_94
Caption: order to investigate the landscape of tumor metabolism, we complied a pan-cancer cohort of **9**  Additional file 9: Data 1. Gene signatures mentioned in the study for GSVA analysis

Genes (47): NQO1, SLC23A2, ATF5, COMP, RANBP9, EIF4G1, CXCL10, HBEGF, ATF1, REEP1, GALE, LRP12, LAP3, EGFR, ALOX15B, CLIC3, SPAG5, OLR1, MGST3, ACTA2, CCNA1, IQGAP1, GSR, TRAT1, CHRM4, PROCR, MRPL23, IGF1R, CACNA1H, IL7R, ISCU, HK3, CPNE3, IDH3G, DAD1, ORC2, BPHL, RAB9A, AGRN, XRCC6, CMPK1, CDKN1C, DCN, ERCC1, DLAT, ELOVL5, OGFR
Column: 12967_2021_2889_MOESM9_ESM.xlsx-Sheet1-Unnamed_95
Caption: order to investigate the landscape of tumor metabolism, we complied a pan-cancer cohort of **9**  Additional file 9: Data 1. Gene signatures mentioned in the study for GSVA analysis

Genes (47): DLG4, CDC45, EFEMP2, CAPN3, PDHA1, CAPN5, OAT, CTSC, PSMA2, EDN2, ODC1, SPHK1, KCNB1, REEP6, MYO1C, ABHD6, EPB41L2, TOPBP1, UPF3B, SLC38A3, CX3CL1, SLC2A1, SLC23A1, CACYBP, CELF2, PSEN2, PSMA3, SCARF1, CPNE6, ATG10, HTR7, HYAL2, SLC30A10, MYL12A, ACADVL, MVB12A, MET, LDHA, CCL22, KLK11, HTRA1, PREP, POLD3, EFNA1, YWHAZ, ATXN1, PEX11A
Column: 12967_2021_2889_MOESM9_ESM.xlsx-Sheet1-Unnamed_96
Caption: order to investigate the landscape of tumor metabolism, we complied a pan-cancer cohort of **9**  Additional file 9: Data 1. Gene signatures mentioned in the study for GSVA analysis

Genes (45): SOD2, SEPTIN9, PODXL, PHLDA2, IDS, EBI3, LDHB, SCG5, PIN1, UBE2I, APBB1, IL1R2, ODC1, XDH, NOL8, CPNE7, OAZ2, CASP6, EDEM1, ELF1, GCLM, SLC30A5, MTA1, KCNG2, GUK1, CAT, YRDC, ETFA, SIRT2, KLK8, MSRB1, MATN2, RNF213, PLAC1, PABPC1, CA6, MYH10, DUT, LCT, NDUFA5, SYNCRIP, MAFF, SLC23A2, CXCL2, PDHB
Column: 12967_2021_2889_MOESM9_ESM.xlsx-Sheet1-Unnamed_97
Caption: order to investigate the landscape of tumor metabolism, we complied a pan-cancer cohort of **9**  Additional file 9: Data 1. Gene signatures mentioned in the study for GSVA analysis

Genes (45): OAZ3, TIMM9, CYP39A1, CD44, LRP1, EFEMP1, LRPPRC, TP53, LTA4H, ABHD2, PELI1, IRS2, TACC3, KATNA1, ATP6V1D, TNFRSF1A, GNB5, KLF4, PFKFB3, PDHX, FABP6, PTPN21, PCOLCE2, DEF6, KLHDC3, ACACB, TCN1, DLD, XPO1, MTREX, BMF, DMP1, IDUA, PPARD, HDAC2, NEFH, NFKBIA, BCAM, HDAC9, SGCD, CDKN1A, SYT11, FYB1, FZD4, NEDD4
Column: 12967_2021_2889_MOESM9_ESM.xlsx-Sheet1-Unnamed_98
Caption: order to investigate the landscape of tumor metabolism, we complied a pan-cancer cohort of **9**  Additional file 9: Data 1. Gene signatures mentioned in the study for GSVA analysis

Genes (45): PEG3, SFPQ, CFB, HBZ, SORBS1, CDK1, EREG, SERPINE2, CCL5, TTC39B, RORA, KCNQ2, KIF18B, LAMC1, TCN2, TES, KIF5B, MAP7, IL1B, HCCS, OAZ1, RXRG, IDH3A, DRAM2, POLR3K, AKT1, CDSN, POMC, ADRM1, PRPF3, SRI, ZFPM2, MAOB, NUP160, LCK, SP1, ELOVL5, TUBD1, ABCB9, RAPGEF3, BAG1, PF4, LSM2, PDK1, SCARB1
Column: 12967_2021_2889_MOESM9_ESM.xlsx-Sheet1-Unnamed_99
Caption: order to investigate the landscape of tumor metabolism, we complied a pan-cancer cohort of **9**  Additional file 9: Data 1. Gene signatures mentioned in the study for GSVA analysis

Genes (45): DCP1A, AR, GPC1, LYN, DCXR, JAG2, SEMA3B, PDK2, CD86, SEC61A1, ACKR1, SNAP25, YRDC, TIMP1, VBP1, TIMM8B, CYP4F2, MDH1, KRT18, DUSP1, CELSR1, ANXA4, DBT, CDC25B, TMPO, EPHX1, SLC30A3, BUB1, VIPR1, MGST3, PA2G4, DNAJB1, TPX2, B4GALT1, SLC19A2, CACNA1B, CENPA, MAPK13, TM7SF2, PHF3, CLPS, SLC7A2, CPQ, PFKM, RPS6KA3
Column: 12967_2021_2889_MOESM9_ESM.xlsx-Sheet1-Unnamed_100
Caption: order to investigate the landscape of tumor metabolism, we complied a pan-cancer cohort of **9**  Additional file 9: Data 1. Gene signatures mentioned in the study for GSVA analysis

Genes (44): BCKDHA, PDK3, PLAAT3, PSMA3, MIF, BATF, DLST, CCP110, MYL12B, EFNA3, STXBP1, PRSS1, CHST2, IFNGR2, SEMA3C, PFKL, RETSAT, PML, CCL17, CCND1, SEPTIN4, POLA2, PSMD9, IFIT1, KIF3C, TNNT2, FGF2, ATP6AP1, ACTN2, PSMA6, MMP15, ABI3BP, SCAF8, TGFB2, AP2S1, NGF, BMP6, SRSF1, MDH2, ATP1B3, COQ3, TXNIP, CHPF, RPS19
Column: 12967_2021_2889_MOESM9_ESM.xlsx-Sheet1-Unnamed_101
Caption: order to investigate the landscape of tumor metabolism, we complied a pan-cancer cohort of **9**  Additional file 9: Data 1. Gene signatures mentioned in the study for GSVA analysis

Genes (44): RETN, RABIF, FEN1, JAK2, PRSS3, PGS1, CXCR4, SFN, COQ6, HLA-DQA1, PFKP, MFN2, FKBP1B, SHROOM2, SIRT6, IMP3, ITIH3, ISCA1, TLR3, PDK4, LIF, ITGB2, CYFIP2, VAV2, BCKDHB, GINS3, DRAM1, LHX9, CHPF2, TIMM13, SLC7A5, RAC2, RELA, FUCA1, BRCA2, VPS4B, P4HA1, SERPINA6, PSMC3, CACNA1D, SQSTM1, PPP1R3C, FMO1, CNBP
Column: 12967_2021_2889_MOESM9_ESM.xlsx-Sheet1-Unnamed_102
Caption: order to investigate the landscape of tumor metabolism, we complied a pan-cancer cohort of **9**  Additional file 9: Data 1. Gene signatures mentioned in the study for GSVA analysis

Genes (44): MGST3, PINK1, TST, UQCRQ, CTCF, TUBGCP6, GPR65, BTG3, ABCC8, PIAS3, ACACA, AOC3, CEL, DPYSL4, SPCS1, KDELR3, KRT1, NOLC1, PRKACA, AZIN1, PDZK1IP1, HRG, MPPED2, APOC1, TTR, CFB, SLIT3, AK4, CDK2, CHST1, APLNR, COQ7, WEE1, TEAD4, GCH1, LIPE, ABCA3, STOM, PDP1, RPL18, FBN1, ZNF707, NPY5R, EGF
Column: 12967_2021_2889_MOESM9_ESM.xlsx-Sheet1-Unnamed_103
Caption: order to investigate the landscape of tumor metabolism, we complied a pan-cancer cohort of **9**  Additional file 9: Data 1. Gene signatures mentioned in the study for GSVA analysis

Genes (44): MSH5, TARDBP, UROD, EFHC1, ABCB7, MPC1, TIAM1, KNL1, SULT2B1, PRKACB, GADD45B, SIGMAR1, PNP, NUDT9, SLC25A21, OSMR, PDP2, DSC1, ESR2, TALDO1, H4C3, C8G, ESYT1, CEBPA, SLBP, SLC1A5, TSN, DNAJA4, BTC, LAMA1, PRKCD, ACACA, SLC1A4, VNN1, SPTAN1, ACVR2A, SMAD2, GCLC, WARS1, CASQ1, CYP1A1, CHST12, RARA, KDELR3
Column: 12967_2021_2889_MOESM9_ESM.xlsx-Sheet1-Unnamed_104
Caption: order to investigate the landscape of tumor metabolism, we complied a pan-cancer cohort of **9**  Additional file 9: Data 1. Gene signatures mentioned in the study for GSVA analysis

Genes (43): DPYSL4, NOLC1, CD14, IDH2, IL10RA, KLF5, VNN2, PDE6G, PPARD, KIF13B, OGDH, DTNA, TOMM40, APOC2, CDK1, CLDN7, CHEK2, ESR1, GCH1, CHST2, CCL7, ITPR2, GHITM, KMT5A, CPT1A, IFNGR2, TEX15, PALLD, CYP1A2, MRPL11, CD34, CCNA1, ITGAM, PAK4, VEGFA, KYNU, PRKACG, VDAC1, PMEPA1, ICAM4, NRP1, IGF2R, PPP1R15A
Column: 12967_2021_2889_MOESM9_ESM.xlsx-Sheet1-Unnamed_105
Caption: order to investigate the landscape of tumor metabolism, we complied a pan-cancer cohort of **9**  Additional file 9: Data 1. Gene signatures mentioned in the study for GSVA analysis

Genes (42): CHST4, SHE, VLDLR, CLPS, PSEN1, MRPS31, SERPINB2, DLST, SKIC3, CCR2, DNAJC15, DGKH, MRPL15, CKAP4, KERA, KMT5A, SLC38A1, SPC25, PDLIM7, MOCOS, ITPR1, STIL, COL8A2, CYP1B1, SLC6A6, ARFIP2, CD69, GC, TYMS, PTPN6, ADORA2B, MYOF, BTG2, G0S2, PMM1, ATP5MG, RXRA, GSPT1, ICAM4, PTPRR, MXD1, IDI1
Column: 12967_2021_2889_MOESM9_ESM.xlsx-Sheet1-Unnamed_106
Caption: order to investigate the landscape of tumor metabolism, we complied a pan-cancer cohort of **9**  Additional file 9: Data 1. Gene signatures mentioned in the study for GSVA analysis

Genes (42): BARD1, BTG1, CYP27A1, HS3ST1, MICB, PARP2, TDO2, CHST6, UBE2L6, ADD1, KNTC1, CD44, CCN1, TUBB2A, ENTPD7, MRPL34, GPR183, SUCLA2, CCL20, TRAFD1, SPPL2A, TRA2B, AK1, RAPGEF3, LRAT, CCR4, CEBPG, PHB2, EREG, KHK, LTF, GADD45A, MSN, CH25H, FBN2, DLAT, PEA15, PPIA, PPP2R5D, BCAP31, RBBP8, HNRNPA2B1
Column: 12967_2021_2889_MOESM9_ESM.xlsx-Sheet1-Unnamed_107
Caption: order to investigate the landscape of tumor metabolism, we complied a pan-cancer cohort of **9**  Additional file 9: Data 1. Gene signatures mentioned in the study for GSVA analysis

Genes (42): AMN, DCTPP1, AGL, PDHA1, IL4R, MYBL2, CPN1, MMP9, FTCD, CAVIN1, MT2A, OLFML3, ADD3, OSGIN1, STX1A, IGFBP2, MAFF, DECR1, DAB2, ETF1, ARG1, MCL1, ATP2B1, MAPK11, CLSTN3, ZFP36, ABCA5, PHKA1, TNNI3, VEGFB, MRPL35, DNAJC3, HOOK3, CITED2, FUS, DDB1, TAGLN, SUCLG2, MIF, CYP46A1, CD44, TARS1
Column: 12967_2021_2889_MOESM9_ESM.xlsx-Sheet1-Unnamed_108
Caption: order to investigate the landscape of tumor metabolism, we complied a pan-cancer cohort of **9**  Additional file 9: Data 1. Gene signatures mentioned in the study for GSVA analysis

Genes (42): PCSK1N, UROD, PDHB, ADD2, RIT1, EXOSC10, NR3C1, ME1, MAGI2, CAV1, RPL6, ITGA2, NFX1, PHKA2, SULT2B1, SMC3, PFKL, CYP11B2, SOX9, EGFR, CYP4B1, ACTC1, PFN2, PNPT1, CASP2, PARP9, RAPGEF4, SUCLA2, TROAP, KCNIP2, ATP2A2, SUN2, CLDN3, P2RX4, SUCLG2, ANKRA2, GFRA1, TNFRSF1B, VEGFA, MRPS11, SCO1, RETN
Column: 12967_2021_2889_MOESM9_ESM.xlsx-Sheet1-Unnamed_109
Caption: order to investigate the landscape of tumor metabolism, we complied a pan-cancer cohort of **9**  Additional file 9: Data 1. Gene signatures mentioned in the study for GSVA analysis

Genes (42): RAD52, HBEGF, RNASEH2A, BMP2K, PCLO, CCNF, NBL1, PHKB, KCNC2, CTH, PDHX, DDIT4, GATA1, IL16, KLF4, MEF2A, IDE, KLF6, SDC4, SOAT2, CPOX, BCO1, GOT2, ANXA4, RAC1, MAP2K3, COQ3, DHX58, TOMM70, BEST1, EEF2, SCO2, FARP1, TENT4A, MID1IP1, CLDN16, CLDN9, DDT, TRAF1, CYP4A11, PARP2, MRPS12
Column: 12967_2021_2889_MOESM9_ESM.xlsx-Sheet1-Unnamed_110
Caption: order to investigate the landscape of tumor metabolism, we complied a pan-cancer cohort of **9**  Additional file 9: Data 1. Gene signatures mentioned in the study for GSVA analysis

Genes (40): DLAT, COL1A1, KLF6, SMS, GPC3, EXOC2, PHKG1, SVIL, CD44, DLG1, NABP1, BTG3, MRPS15, FABP1, BPGM, BCO2, ACKR5, CYP51A1, BTG1, CFP, CLN6, HSD11B2, SLC25A15, IDUA, PLCB2, SLC37A4, PTGES3, TFCP2L1, CDKN1A, DOCK10, ANKRD2, SUCLG1, ADCY6, DEK, GPC4, CUL3, DPP4, CRB3, RAD51C, MMD
Column: 12967_2021_2889_MOESM9_ESM.xlsx-Sheet1-Unnamed_111
Caption: order to investigate the landscape of tumor metabolism, we complied a pan-cancer cohort of **9**  Additional file 9: Data 1. Gene signatures mentioned in the study for GSVA analysis

Genes (40): MAPK14, CASP8, CYP7A1, CENPM, ATP6V1H, HR, ITGB4, ITGA2, ACP2, CASP6, FLNA, SURF1, RAD17, ALDOA, CCN1, SLC25A2, MRPS22, CYP4B1, COG2, CLCN3, SCN1B, BMP2, ARL6IP1, PDCD1LG2, GADD45B, COQ8A, DLG4, SCHIP1, AKT2, WDR1, PSMA1, ARL4A, WAS, PHKG2, SH2B3, GSTO2, CBR3, PAIP1, TGM2, NR0B2
Column: 12967_2021_2889_MOESM9_ESM.xlsx-Sheet1-Unnamed_112
Caption: order to investigate the landscape of tumor metabolism, we complied a pan-cancer cohort of **9**  Additional file 9: Data 1. Gene signatures mentioned in the study for GSVA analysis

Genes (40): RABIF, COL5A1, HMGB2, DGUOK, DEPTOR, TNFAIP3, PRPS1, HOPX, LAMA2, NTHL1, IFI30, NDUFB2, MRPS30, GLCE, ITGA10, ABCD2, THBS1, DDAH1, CXCL8, TLE4, ACVR1B, E2F2, MMAA, RAD51C, H2BC3, TRAP1, TANK, HOMER2, CYP7B1, ITGAL, TRIB3, OTC, HNF1A, H2BC12, ARHGAP10, PSMC6, CHRNA5, BANF1, PPM1B, BTG2
Column: 12967_2021_2889_MOESM9_ESM.xlsx-Sheet1-Unnamed_113
Caption: order to investigate the landscape of tumor metabolism, we complied a pan-cancer cohort of **9**  Additional file 9: Data 1. Gene signatures mentioned in the study for GSVA analysis

Genes (38): PLPPR4, HPN, CIDEA, HAGH, CTPS1, CCL2, KLRD1, MTRF1, PDGFRB, CDC42BPA, FYN, POLL, BAIAP2, MYC, GLIPR1, COPB2, INHBB, DENND2B, ARAF, CYP8B1, IFIT2, FDX1, MMAB, GPR83, ACE, G6PC1, HOXD11, DAO, UFM1, UCP1, CA12, CYP26B1, BTG3, PRPS2, CBX5, FGF22, SRC, NPTX2
Column: 12967_2021_2889_MOESM9_ESM.xlsx-Sheet1-Unnamed_114
Caption: order to investigate the landscape of tumor metabolism, we complied a pan-cancer cohort of **9**  Additional file 9: Data 1. Gene signatures mentioned in the study for GSVA analysis

Genes (39): GAL, PDGFB, AMD1, PRPS1L1, ANPEP, RARS1, HADHA, SEMA4D, KDM7A, CCNG1, ARHGEF12, ATP6V1C1, TFCP2L1, SIRT1, UCP2, RFC1, HPCAL4, IFRD1, NMNAT1, ITGA6, ARHGEF6, TRIB1, IDI1, PAPSS2, DSC2, MTRR, CYP2C8, DDC, HSPE1, HEXA, DDO, SMAD5, H1-0, CAVIN1, IL18, CTH, VAMP8, FGL2, ATRX
Column: 12967_2021_2889_MOESM9_ESM.xlsx-Sheet1-Unnamed_115
Caption: order to investigate the landscape of tumor metabolism, we complied a pan-cancer cohort of **9**  Additional file 9: Data 1. Gene signatures mentioned in the study for GSVA analysis

Genes (39): HS6ST2, TLR2, NMNAT2, COL4A1, VWA5A, SH2B2, ACTG1, BGN, ATP6V1C1, PKLR, AQP3, HTR5A, F2RL1, ACOX3, CXCR4, KLF6, ETFB, CYP2C9, MPG, P3H1, TGFBR3, MTX2, OXT, KALRN, SLC25A27, TUBB2A, MARCKS, STC1, CD46, SLC1A1, CASP7, CBX1, CD48, OPTN, FAM120A, NCAM1, PAH, AADAT, POLD2
Column: 12967_2021_2889_MOESM9_ESM.xlsx-Sheet1-Unnamed_116
Caption: order to investigate the landscape of tumor metabolism, we complied a pan-cancer cohort of **9**  Additional file 9: Data 1. Gene signatures mentioned in the study for GSVA analysis

Genes (39): SYNGR2, PPP1R15A, CDK1, PLCL1, ABAT, UQCRC1, DRC1, IRF1, CHMP1A, DUT, CYB5A, SAR1B, LALBA, PRDM4, PCBD1, TALDO1, PNPO, KCND1, PECAM1, VEGFC, TGFBR2, CYP2C19, ANXA10, PPM1G, DSCC1, IMMT, EBP, DLC1, NMT1, CCND2, RAP1GAP, CD48, MAOB, MVD, NIN, REEP6, BAG1, NDUFA1, SECTM1
Column: 12967_2021_2889_MOESM9_ESM.xlsx-Sheet1-Unnamed_117
Caption: order to investigate the landscape of tumor metabolism, we complied a pan-cancer cohort of **9**  Additional file 9: Data 1. Gene signatures mentioned in the study for GSVA analysis

Genes (39): CYP4F2, SELP, MMP14, UQCRC2, PSMC6, CTNS, NUP58, PGM2, POLA1, DCN, LCT, PTGFR, CTSD, CXCR6, FRK, PCM1, HNRNPD, MACROH2A2, PNMT, TXNIP, RDH11, NDUFA2, HSPH1, PICK1, NDUFB4, JAK2, DHRS7, IL15RA, NHERF4, PLOD1, DKC1, ILF3, FOS, TSPAN13, IL2RG, GNAI3, NF2, FBLN1, MMP7
Column: 12967_2021_2889_MOESM9_ESM.xlsx-Sheet1-Unnamed_118
Caption: order to investigate the landscape of tumor metabolism, we complied a pan-cancer cohort of **9**  Additional file 9: Data 1. Gene signatures mentioned in the study for GSVA analysis

Genes (39): MTMR10, APEX1, SERBP1, SLC16A1, TYRO3, ANKH, SLC1A2, NRIP2, ETS1, ADH5, COL6A3, RALBP1, DUSP6, AGO4, LUM, CLVS1, ADAM9, PIM1, AFF1, NFE2L1, ATP2C1, CYP4F3, C9, SGCD, DEPDC1, PAPSS1, OLR1, DDIT4, YTHDC1, UQCRB, UQCR10, FDXR, NDUFA3, GLIPR2, RFK, CD40, SDC2, PTPRE, COL15A1
Column: 12967_2021_2889_MOESM9_ESM.xlsx-Sheet1-Unnamed_119
Caption: order to investigate the landscape of tumor metabolism, we complied a pan-cancer cohort of **9**  Additional file 9: Data 1. Gene signatures mentioned in the study for GSVA analysis

Genes (39): TRAFD1, PRDX5, CSTF2, KLK10, RHOT2, SMPDL3A, CPB2, THTPA, RRM2, NSDHL, DCK, NMT1, HINT1, CCNT1, CNIH2, ITK, COXFA4, UQCRH, PPP2CB, CRP, ETFDH, PLOD1, CYP4F11, PCDH1, GMPPB, ARHGEF9, RGS11, PYCR1, ELL2, CRAT, HMOX1, DEPDC1, RHOB, EZR, AFF1, GAA, RALA, CFH, GP1BA
Column: 12967_2021_2889_MOESM9_ESM.xlsx-Sheet1-Unnamed_120
Caption: order to investigate the landscape of tumor metabolism, we complied a pan-cancer cohort of **9**  Additional file 9: Data 1. Gene signatures mentioned in the study for GSVA analysis

Genes (39): NFKB1, ABCC2, CPEB3, ALOX15B, NAGK, RPN1, AGRN, NDUFA5, UQCRFS1, TGFB1, AREG, HLA-DRB1, GRM8, PRODH, SSH2, IRF2, PRDX4, NCR1, ADIPOR2, SLIT2, P2RY2, MAN2B1, SLC2A1, CDKN2C, LAT2, ZWINT, GPX4, PLSCR1, CYLD, MATN3, CYP2J2, S100A13, DHCR24, COQ5, DMPK, PAXIP1, TFAP2C, TAPBP, DLD
Column: 12967_2021_2889_MOESM9_ESM.xlsx-Sheet1-Unnamed_121
Caption: order to investigate the landscape of tumor metabolism, we complied a pan-cancer cohort of **9**  Additional file 9: Data 1. Gene signatures mentioned in the study for GSVA analysis

Genes (39): LRP10, BCAM, NDUFA6, ATRX, PIGQ, PDHX, VDR, PSMC5, BLVRB, CYP11B1, MYL9, PSMC4, MAN2B2, GSTM1, TG, KRT31, NINJ1, FYN, STRBP, IGSF1, ERO1A, LAMA4, EIF4E, UQCRQ, CDK1, DPYSL4, MYC, CDKN1B, RGS16, CFD, MGLL, FURIN, ETS2, NSDHL, GBP6, BTG1, MYH11, MAP4K1, ACSL4
Column: 12967_2021_2889_MOESM9_ESM.xlsx-Sheet1-Unnamed_122
Caption: order to investigate the landscape of tumor metabolism, we complied a pan-cancer cohort of **9**  Additional file 9: Data 1. Gene signatures mentioned in the study for GSVA analysis

Genes (39): CTH, KLF3, LCP2, FMO1, GSR, DSC2, SERPINB6, DCT, BRS3, SLC6A8, ZBTB10, SLAMF1, RAB3GAP1, UQCR10, NDUFA7, JAK2, FBLN5, HPRT1, AGPAT3, MYH9, RARS1, CCL19, RELN, NPC1, PTPRJ, ADCYAP1, MAN2C1, TCF19, CISH, CYP11B2, TK2, ELP1, MFN2, ACSS1, SGCE, LIG3, LRP8, PSMA8, ODC1
Column: 12967_2021_2889_MOESM9_ESM.xlsx-Sheet1-Unnamed_123
Caption: order to investigate the landscape of tumor metabolism, we complied a pan-cancer cohort of **9**  Additional file 9: Data 1. Gene signatures mentioned in the study for GSVA analysis

Genes (39): EPB41, TNFSF11, BAZ2A, SLC25A11, ALDH4A1, NUDT11, CASP6, NUP50, USP1, RAD1, CDC6, CALU, PSME3, BGN, PLPP3, PDLIM5, NMNAT3, CYP21A2, ENO3, GLA, ALOX15, UQCR11, KCNN4, SLC16A3, CSTF3, PLA2G4A, NDUFA8, LEFTY2, WWP1, FARP1, GNAI1, LCK, PSMB10, AIFM1, HLA-G, IGF1, ECD, ASNS, TKTL1
Column: 12967_2021_2889_MOESM9_ESM.xlsx-Sheet1-Unnamed_124
Caption: order to investigate the landscape of tumor metabolism, we complied a pan-cancer cohort of **9**  Additional file 9: Data 1. Gene signatures mentioned in the study for GSVA analysis

Genes (39): CPT1A, NUPR1, MANBA, GTF2H5, FARP1, IDH3G, FSHB, ACAA2, NDUFA9, LAMP2, BCL2L1, GLRX, LBR, MT1E, MT2A, DDX21, ACAD9, HIF1A, RPL39, GPX4, MEP1B, CFP, EFNA3, SLC7A5, RPL22, SYNPO, BPHL, PIK3CB, IDH3A, CKB, TMEM176A, KLF4, ADD3, PPCS, ANG, PRRX1, OCA2, MAPK14, PRCP
Column: 12967_2021_2889_MOESM9_ESM.xlsx-Sheet1-Unnamed_125
Caption: order to investigate the landscape of tumor metabolism, we complied a pan-cancer cohort of **9**  Additional file 9: Data 1. Gene signatures mentioned in the study for GSVA analysis

Genes (39): HPRT1, RPS4Y2, MAP4K1, TMEM9B, NDUFAB1, TPK1, POLR3G, LIFR, KCNH2, AMFR, USP8, PDLIM3, SCG3, FST, CXCL11, ATP7A, LGALS1, TCN2, SRI, TNFRSF12A, MDH1, RHOF, NDUFAF4, SRD5A3, AHR, C1QA, EGFR, IL1R1, CPT2, RIPK1, NBN, LRRC8C, IDUA, RBL1, NLGN2, GNA15, ETFB, EIF3J, HNRNPA3
Column: 12967_2021_2889_MOESM9_ESM.xlsx-Sheet1-Unnamed_126
Caption: order to investigate the landscape of tumor metabolism, we complied a pan-cancer cohort of **9**  Additional file 9: Data 1. Gene signatures mentioned in the study for GSVA analysis

Genes (39): MGMT, MT2A, BOLA2, TNNI3, NCBP1, ECT2, PTGS2, ABCE1, MINDY1, CYP17A1, INPP4B, EZH1, ACACA, PREB, GPX3, METAP1, HMGCS2, KLRK1, NDUFB1, YWHAH, CDKN2AIP, ENTPD5, COL2A1, SLC6A7, VKORC1, FMOD, DHRS2, NUMA1, PTTG1, EGLN3, CCNE1, MDH2, RHOG, NUBPL, NMI, GFI1, COX11, SDC3, SAT1
Column: 12967_2021_2889_MOESM9_ESM.xlsx-Sheet1-Unnamed_127
Caption: order to investigate the landscape of tumor metabolism, we complied a pan-cancer cohort of **9**  Additional file 9: Data 1. Gene signatures mentioned in the study for GSVA analysis

Genes (39): RHOG, CSF1, MGAM, CTSB, SLC6A8, CASP3, IL33, NDUFB2, NXT1, ALDOA, PARVA, POM121, GPX4, NDUFB11, RAD54L, CPT1B, RPLP0, FOS, PPT1, UBR7, PVALB, EPB41, HDLBP, IGFBP5, PTGER3, ELOVL3, GTF3C5, CD8B, ELF3, SDC3, ID2, PPCDC, ECHS1, TNFRSF1A, UPP1, MAOA, L3MBTL4, ISCU, QDPR
Column: 12967_2021_2889_MOESM9_ESM.xlsx-Sheet1-Unnamed_128
Caption: order to investigate the landscape of tumor metabolism, we complied a pan-cancer cohort of **9**  Additional file 9: Data 1. Gene signatures mentioned in the study for GSVA analysis

Genes (38): FLAD1, GPR183, TCHH, LAMP2, PLEK, ZNF365, PTP4A3, F2, POLE4, ACSM3, CRAT, ITGB3, IGFBP4, MAFB, RAPGEF6, S100A9, PMPCA, SH3BGRL2, ABCE1, EFNA5, ERO1A, TIPARP, IL12RB2, CYP19A1, TPBG, TFF2, NDUFB3, COX18, ATG4A, MPC2, COL5A1, OGN, SLC6A11, GEM, PSMB2, MCM2, GPHN, KRT8
Column: 12967_2021_2889_MOESM9_ESM.xlsx-Sheet1-Unnamed_129
Caption: order to investigate the landscape of tumor metabolism, we complied a pan-cancer cohort of **9**  Additional file 9: Data 1. Gene signatures mentioned in the study for GSVA analysis

Genes (39): SLC29A1, IL6, LCP1, PLAUR, PKP1, TUBG1, MFHAS1, PMEPA1, CYB5B, APOC3, ATP6V0B, EPHA2, CDA, LTC4S, NPFFR2, NADSYN1, EXT1, PRP4K, PYCR1, SLC6A12, ELF4, ADAMTS5, PSMD12, BDNF, PFKFB3, NDUFB4, CLDN9, SLC37A1, EIF1AX, SNX9, TACO1, DMRT1, ABCC5, MED17, SSTR4, KIF22, ITGB1, PIM1, TDRD7
Column: 12967_2021_2889_MOESM9_ESM.xlsx-Sheet1-Unnamed_130
Caption: order to investigate the landscape of tumor metabolism, we complied a pan-cancer cohort of **9**  Additional file 9: Data 1. Gene signatures mentioned in the study for GSVA analysis

Genes (38): SLC24A3, MED7, GPX4, SC5D, MYL4, SLC25A5, ANXA2, NUP107, COPZ2, CSAD, GAD1, D2HGDH, PTPRE, HSPA13, AHCY, IFNAR1, TFF3, P2RY1, CXCL1, NDUFB5, PCGF5, ALYREF, FPGS, LY86, ID1, JUN, HSPB8, AMH, NGF, EXT2, LDHAL6A, HIF1A, PLEC, UCK2, B4GALT1, YWHAE, CTCF, MYLK
Column: 12967_2021_2889_MOESM9_ESM.xlsx-Sheet1-Unnamed_131
Caption: order to investigate the landscape of tumor metabolism, we complied a pan-cancer cohort of **9**  Additional file 9: Data 1. Gene signatures mentioned in the study for GSVA analysis

Genes (39): ARID4A, RNF19A, SECISBP2, FCGR2B, IFITM3, TGFB1, PGAM2, EIF4E3, NDUFA11, PDCD1, FOXC1, DLST, SNAI2, MCM7, GGH, CA2, TLR2, FAM162A, STAU1, CALCR, MRPL40, STC1, NUP153, ICOSLG, SPTLC3, AASDHPPT, USP11, EGFR, CANX, NDUFB6, MAPKAPK3, VTN, F3, BMP2, CFTR, CNOT9, ACHE, ADSL, SSPN
Column: 12967_2021_2889_MOESM9_ESM.xlsx-Sheet1-Unnamed_132
Caption: order to investigate the landscape of tumor metabolism, we complied a pan-cancer cohort of **9**  Additional file 9: Data 1. Gene signatures mentioned in the study for GSVA analysis

Genes (38): SLC19A3, ECSIT, SCN8A, EEFSEC, NDUFB7, CHRNG, ESRP2, NUP214, SLC7A11, SLC16A7, RPN1, SUCLA2, ACKR3, RNASEL, FBP2, VAMP8, SFRP1, GAL, ICOS, BTG2, DDIT3, ID2, GNAI2, FITM2, COX15, KIF20A, YWHAQ, CUL1, TUBB, ARHGDIA, ICAM2, TIMP3, SQOR, NPR2, SERPINA3, RASGRP1, JAM3, GBP2
Column: 12967_2021_2889_MOESM9_ESM.xlsx-Sheet1-Unnamed_133
Caption: order to investigate the landscape of tumor metabolism, we complied a pan-cancer cohort of **9**  Additional file 9: Data 1. Gene signatures mentioned in the study for GSVA analysis

Genes (38): PKIA, VDAC1, ATP2B1, IP6K1, ACOX2, ALCAM, GYS2, ETFDH, KCNE2, PRKCA, CCN2, RGS16, CD274, KLF10, CYB5A, SERTAD3, UPF1, NTRK3, IGF1R, PHGDH, PLOD3, EMP1, HSPA4, SLC11A2, FKBP4, SDHA, SLC9A1, NDUFB8, AURKA, REV3L, PRKCG, SMC6, NDUFAF3, PFKP, SLC46A1, TOB1, IFITM1, CASP9
Column: 12967_2021_2889_MOESM9_ESM.xlsx-Sheet1-Unnamed_134
Caption: order to investigate the landscape of tumor metabolism, we complied a pan-cancer cohort of **9**  Additional file 9: Data 1. Gene signatures mentioned in the study for GSVA analysis

Genes (37): MARCKS, SLC37A4, ALAS1, NAV2, COX16, ADIPOR1, LTB, EDF1, CDH15, DLD, PPT1, IRAK1, DR1, CAV1, MFSD6, CYP2R1, CTSS, RPS9, FDFT1, IL6, NBL1, CD38, NUP37, FBXO5, FHL2, HOXB1, NIBAN1, ZW10, KCNJ2, PSPH, HNF4A, HRG, XPNPEP1, SMARCC1, FUT8, NDUFC1, PCYT1A
Column: 12967_2021_2889_MOESM9_ESM.xlsx-Sheet1-Unnamed_135
Caption: order to investigate the landscape of tumor metabolism, we complied a pan-cancer cohort of **9**  Additional file 9: Data 1. Gene signatures mentioned in the study for GSVA analysis

Genes (38): GSDME, GAL3ST1, ZBP1, ITIH5, PCYT1B, FGF18, TYR, ASNS, APLP1, HDAC5, PLSCR1, NUP43, DNAJC1, OSTC, COX19, CXCR4, SFN, ENPP1, TBK1, S100A1, ABCC5, PA2G4, NAXE, LAMB3, USP12, LY6E, LHPP, DNM1L, MTIF2, PSAT1, NUSAP1, SHC1, KLHDC8A, MNAT1, SLC25A4, SNRPD2, KIT, NDUFC2
Column: 12967_2021_2889_MOESM9_ESM.xlsx-Sheet1-Unnamed_136
Caption: order to investigate the landscape of tumor metabolism, we complied a pan-cancer cohort of **9**  Additional file 9: Data 1. Gene signatures mentioned in the study for GSVA analysis

Genes (37): CNTFR, SLC5A5, APBB2, IL33R, ANXA1, IRF7, BANK1, HNRNPU, SMC2, CPT1A, MPZL2, FKBP4, SEC11A, TPSAB1, GLUL, IL18R1, OPN3, SSRP1, NUP50, CD302, GALE, CPE, TMED2, PXN, FBLN2, DCUN1D1, GNB2, NDUFS1, ALDH1L2, SDHC, CEBPB, COQ10A, MID1IP1, EFNA3, ATP6AP1, UPP1, GZMA
Column: 12967_2021_2889_MOESM9_ESM.xlsx-Sheet1-Unnamed_137
Caption: order to investigate the landscape of tumor metabolism, we complied a pan-cancer cohort of **9**  Additional file 9: Data 1. Gene signatures mentioned in the study for GSVA analysis

Genes (37): IL10, NDUFS2, CD55, ALDH7A1, GFUS, SPARCL1, ABHD2, COQ10B, BCAT1, CYP4A22, CD81, NUP62, CP, ARF4, BCAR1, MSX1, GALK1, NAP1L1, SLC25A20, WNK4, CLU, AARS1, STX3, ALDH1L1, MMADHC, NASP, TOP2A, STIP1, HDDC2, PIK3CD, RBM14, TRIP10, MYO1C, ATL2, TOR1B, AANAT, IL5
Column: 12967_2021_2889_MOESM9_ESM.xlsx-Sheet1-Unnamed_138
Caption: order to investigate the landscape of tumor metabolism, we complied a pan-cancer cohort of **9**  Additional file 9: Data 1. Gene signatures mentioned in the study for GSVA analysis

Genes (37): NPHS1, FGFR3, DAB1, CD96, CBR1, NFASC, IFNGR1, PSMD3, RBCK1, EIF5, GABARAPL1, NDUFS3, RPA2, HSPA5, F2RL1, CD2AP, PSMB5, AR, ABCB1, GALK2, NUP88, ACSL1, AURKA, PTX3, KLF7, D2HGDH, ANP32E, DCAF10, RAE1, MTRR, DLC1, GPAT4, LIF, ISG20, CD320, KCNA3, PIPOX
Column: 12967_2021_2889_MOESM9_ESM.xlsx-Sheet1-Unnamed_139
Caption: order to investigate the landscape of tumor metabolism, we complied a pan-cancer cohort of **9**  Additional file 9: Data 1. Gene signatures mentioned in the study for GSVA analysis

Genes (37): SLC39A6, PSMD13, ENO2, UMPS, SGK1, AGMAT, GNB2, PLIN2, SQLE, OMD, ADHFE1, USH1C, PIK3R3, YPEL5, HAS2, CCN2, B3GNT3, RPL36, CSK, CTRB2, HMGB3, PDE4B, RRM1, LPCAT3, COL1A1, AKAP13, FZD8, NDUFS4, GNPAT, COX17, SCGB1A1, MT1E, SLC20A1, GAPDHS, AQP7, KLF9, APOE
Column: 12967_2021_2889_MOESM9_ESM.xlsx-Sheet1-Unnamed_140
Caption: order to investigate the landscape of tumor metabolism, we complied a pan-cancer cohort of **9**  Additional file 9: Data 1. Gene signatures mentioned in the study for GSVA analysis

Genes (37): EIF1B, LDLR, DCBLD2, SLC12A4, CCDC106, MADD, CYB5R3, ID2, DBP, GCLC, IL18R1, SEC14L1, L2HGDH, IPO7, SYT12, NDUFS6, MVP, SDC3, TKT, SRM, PGM1, JUN, GPX3, CHST3, HIF1A, CSF2RA, ORC6, CYP1A1, SF3A1, PPP2CA, HDAC6, MLYCD, DYRK2, CUBN, MRAS, ISG20, FAM162A
Column: 12967_2021_2889_MOESM9_ESM.xlsx-Sheet1-Unnamed_141
Caption: order to investigate the landscape of tumor metabolism, we complied a pan-cancer cohort of **9**  Additional file 9: Data 1. Gene signatures mentioned in the study for GSVA analysis

Genes (37): AK3, PPP2CB, TGIF1, GALE, DECR1, PLA2G7, SMS, IL7, NDUFS7, RAD21, CD44, NDUFAF2, LDHC, USP15, PLK1, DHFR2, AHNAK, CDK4, TPD52, SIRPA, BTBD3, FERMT2, HAS2, PAX3, PRKACA, CCL2, PDE4DIP, PPP2R5B, LAMP3, TMEM97, LSM7, PRDX6, CEP131, GFPT1, RNF19B, UQCRC1, TOMM22
Column: 12967_2021_2889_MOESM9_ESM.xlsx-Sheet1-Unnamed_142
Caption: order to investigate the landscape of tumor metabolism, we complied a pan-cancer cohort of **9**  Additional file 9: Data 1. Gene signatures mentioned in the study for GSVA analysis

Genes (37): SLC67A1, TMEM126B, AGL, ERP29, SLC46A3, BCAP31, ARPP19, GLRX, AGXT, GLCE, GRB7, PRKCH, RNF19B, MED24, BPGM, VIP, NDUFS8, GPC2, CDK5R1, RIOK3, VPREB1, ACAT1, CAT, CDK4, ICOSLG, DKK1, ERH, HSPG2, DGAT1, IL2RG, S100A12, LXN, LLGL1, POLE, PRKCD, NUDT21, BATF
Column: 12967_2021_2889_MOESM9_ESM.xlsx-Sheet1-Unnamed_143
Caption: order to investigate the landscape of tumor metabolism, we complied a pan-cancer cohort of **9**  Additional file 9: Data 1. Gene signatures mentioned in the study for GSVA analysis

Paper: PMC8142489 (part 3 of 6)
